Gene lists read by software from the paper's tables and supplementary files (Rummagene). Names were converted to human gene symbols, whatever the organism studied; row order is not kept.

Genes (14): ALB, CASP7, CXCL10, CYP2C19, CYP2C9, CYP3A4, CYP3A7, FASLG, GAPDH, HGF, IL10, IL6, SLC10A1, TP53
Column: 13287_2026_5105_MOESM1_ESM.docx-0-Gene; 13287_2026_5105_MOESM3_ESM.docx-0-Gene; 13287_2026_5105_MOESM4_ESM.docx-0-Gene; 13287_2026_5105_MOESM5_ESM.pdf-4-Gene

Paper: PMC13693208
